Paper: PMC3754422
Source: Rummagene, which extracts columns of genes from supplementary tables. Genes are given as human symbols even where the study used another organism, and not in the table's order.

Column: v1.xml-Table_1-Unnamed_0
Genes (27): CANX CRELD2 DDOST EDEM1 EDEM2 EDEM3 ERO1A ERO1B GOLGB1 HERPUD1 HSP90B1 HYOU1 MSTO1 OS9 PDIA4 PDIA6 RPN1 SEC23B SEC24D SEC31A SEL1L SRP19 SRPRA SRPRB STT3A SULF1 WIPI1
